Paper: PMC11235721
Gene lists read by software from the paper's tables and supplementary files (Rummagene). Names were converted to human gene symbols, whatever the organism studied; row order is not kept.

Column: ENE-31-e16275-s003.docx-0-Gene
Genes (5): PARS2 WARS2 POLG TWNK FXN
